Paper: PMC11732996
Gene lists read by software from the paper's tables and supplementary files (Rummagene). Names were converted to human gene symbols, whatever the organism studied; row order is not kept.

Column: 42003_2025_7492_MOESM2_ESM.pdf-1-Gene_name
Genes (12): ANK2, ANXA2, DNAJA1, EIF4H, ENO1, FH, GLUD1, GOT2, HSPA5, IGF2BP1, PLS3, RPL4

Column: 42003_2025_7492_MOESM2_ESM.pdf-2-CCSER1
Genes (23): ABCA12, C1QTNF2, CCDC93, CLEC10A, COL21A1, DHPS, DNPEP, DOK6, DRC7, DSP, FSIP1, GASK1B, IGF1, IL22RA1, PFKP, PGAM5, RBKS, SACS, SLC71A1, TTLL6, UBR4, ZNF714, ZNF721

Column: 42003_2025_7492_MOESM2_ESM.pdf-3-Unnamed_0
Genes (12): ANKHD1, CCAR1, DNHD1, FSIP2, HTT, LRRN2, MTCL2, P4HA3, POLRMT, PPP1R3F, SOCS2, ZNF521

Column: 42003_2025_7492_MOESM4_ESM.xlsx-Sheet1-Differentially_expressed_genes_between_IGF2BP1WT_and_IGF2BP1R167_group_by_RNA-seq
Genes (328): A2ML1, AADAC, ABCA12, ABHD14A-ACY1, AIF1L, AKR1B10, ALDH3A1, ANGPTL6, ANLN, ANXA8, APOBEC3H, ARHGAP11A, ASPM, ATAD2, ATAD5, BLM, BRCA1, BRCA2, BRIP1, BUB1, C10orf67, C15orf62, C1QTNF9B, C1orf116, C8orf44-SGK3, CAPNS2, CASKIN1, CCDC15, CCL20, CCL3, CCL8, CCNA2, CCNE2, CCNP, CD163, CD180, CD79A, CDCA2, CDH18, CEACAM5, CENPA, CENPE, CENPF, CENPH, CENPI, CENPK, CENPU, CEP128, CEP55, CFAP52, CHIT1, CHRNA5, CKAP2L, CKMT1A, CKMT1B, CLEC7A, CLSPN, COL22A1, COL9A3, CWH43, CXCL2, CXCL5, CXCL6, CXCL8, DAPP1, DDIAS, DEPDC1, DIAPH3, DLGAP5, DNA2, DRD4, DSC2, DSC3, DSG3, DTL, DYNLT5, E2F8, EEF1A2, EFNA1, EME1, EMID1, ENDOU, EPHX4, EPPK1, ERBB3, ERCC6L, ERMN, ESCO2, ESPL1, FA2H, FAM111B, FAM9C, FANCB, FANCD2, FANCI, FAT2, FBLL1, FBXO43, FCRLA, FGFBP1, FIRRM, FMC1-LUC7L2, FMO1, FOS, FOSB, FOXA2, FOXN1, FREM2, FRMPD4, FXYD3, GALNT3, GBP5, GINS1, GINS2, GJB3, GJB4, GJB5, GJB7, GNA15, GPD1, GPR87, GRHL2, GRIN3B, H1-5, H3C3, HAGHL, HAP1, HASPIN, HBB, HCST, HELLS, HHEX, HMMR, IBSP, ID1, IFI30, IGFBP1, IGSF3, IL1A, IL1R2, IL2RG, INMT, INPP5D, IRF6, ISL1, ISY1-RAB43, ITGB1BP2, ITGB3BP, ITM2A, IVL, JPH3, JUP, KCNB1, KCNE2, KIF11, KIF14, KIF15, KIF18A, KIF20A, KIF20B, KIF23, KIF2C, KIF5C, KIFC1, KLC3, KNL1, KNTC1, KRT16, KRT17, KRT31, KRT4, KRT5, KRT80, KRT81, KRTDAP, LAD1, LCE3E, LEFTY2, LGALS12, LIG1, LIN9, LMNB1, LOC122455342, LOC124902436, LOC728392, LSR, LTF, LYPD3, MAD2L1, MAGEA8, MAL2, MDFI, MEOX1, MFSD2B, MGAM, MKI67, MMP7, MNS1, MTTP, MUC15, MUC19, MUC3A, MUC5AC, MXD3, NCAPG, NCAPG2, NCAPH, NCCRP1, NCF2, NDC80, NDRG2, NEIL3, NEK2, NEURL1B, NHLRC4, NOX1, NR5A2, NUF2, NUSAP1, OLFM3, OR10A6, ORC1, OVOL1, OXTR, PADI2, PCDHAC1, PCDHGB3, PCSK1, PHYHIPL, PKP1, PLA2G4F, PLCH2, PLCXD3, PLIN4, PLK4, PLN, POLE2, POLQ, PPAN-P2RY11, PPP1R1B, PRSS16, PRSS8, PTX3, PYURF, RAB25, RAD51AP1, RAD54L, RAET1L, RFC3, RFC5, RIPK4, RNASE7, RND2, RRAD, RTKN2, S100A14, S100A2, S1PR5, SACK1F, SCN3A, SCNN1G, SEMA3D, SFN, SGO1, SGO2, SHISA2, SKA3, SLC10A6, SLC16A12, SLC22A13, SLC44A4, SLC9A2, SLPI, SOX8, SPAAR, SPAG5, SPATA4, SPC24, SPIN4, SPINK5, SPINT1, SPOCK2, SPRR1B, SPRR2B, SPRR2D, SRL, STC1, STYK1, SULT2B1, SYCP3, SYT3, TACSTD2, TENM2, TGFA, TGFBR3L, TGM1, TGM3, TIE1, TINCR, TMEM40, TMEM74B, TMPRSS11F, TNFAIP2, TNFSF12-TNFSF13, TNNT1, TNNT2, TOP2A, TP63, TPX2, TRIM29, TRIM55, TRIML2, TRPC3, TTC9B, TTK, TYMS, TYRP1, UBE2T, UGT1A6, UGT1A7, UPK3BL2, VPS33B, WDFY4, WDR76, WNT7B, ZGRF1, ZNF367, ZWINT

Column: 42003_2025_7492_MOESM4_ESM.xlsx-Sheet1-Unnamed_1
Genes (327): A2ML1, AADAC, ABCA12, ABHD14A-ACY1, AIF1L, AKR1B10, ALDH3A1, ANGPTL6, ANLN, ANXA8, APOBEC3H, ARHGAP11A, ASPM, ATAD2, ATAD5, BLM, BRCA1, BRCA2, BRIP1, BUB1, C10orf67, C15orf62, C1QTNF9B, C1orf116, C8orf44-SGK3, CAPNS2, CASKIN1, CCDC15, CCL20, CCL3, CCL8, CCNA2, CCNE2, CCNP, CD163, CD180, CD79A, CDCA2, CDH18, CEACAM5, CENPA, CENPE, CENPF, CENPH, CENPI, CENPK, CENPU, CEP128, CEP55, CFAP52, CHIT1, CHRNA5, CKAP2L, CKMT1A, CKMT1B, CLEC7A, CLSPN, COL22A1, COL9A3, CWH43, CXCL2, CXCL5, CXCL6, CXCL8, DAPP1, DDIAS, DEPDC1, DIAPH3, DLGAP5, DNA2, DRD4, DSC2, DSC3, DSG3, DTL, DYNLT5, E2F8, EEF1A2, EFNA1, EME1, EMID1, ENDOU, EPHX4, EPPK1, ERBB3, ERCC6L, ERMN, ESCO2, ESPL1, FA2H, FAM111B, FAM9C, FANCB, FANCD2, FANCI, FAT2, FBLL1, FBXO43, FCRLA, FGFBP1, FIRRM, FMC1-LUC7L2, FMO1, FOS, FOSB, FOXA2, FOXN1, FREM2, FRMPD4, FXYD3, GALNT3, GBP5, GINS1, GINS2, GJB3, GJB4, GJB5, GJB7, GNA15, GPD1, GPR87, GRHL2, GRIN3B, H1-5, H3C3, HAGHL, HAP1, HASPIN, HBB, HCST, HELLS, HHEX, HMMR, IBSP, ID1, IFI30, IGFBP1, IGSF3, IL1A, IL1R2, IL2RG, INMT, INPP5D, IRF6, ISL1, ISY1-RAB43, ITGB1BP2, ITGB3BP, ITM2A, IVL, JPH3, JUP, KCNB1, KCNE2, KIF11, KIF14, KIF15, KIF18A, KIF20A, KIF20B, KIF23, KIF2C, KIF5C, KIFC1, KLC3, KNL1, KNTC1, KRT16, KRT17, KRT31, KRT4, KRT5, KRT80, KRT81, KRTDAP, LAD1, LCE3E, LEFTY2, LGALS12, LIG1, LIN9, LMNB1, LOC122455342, LOC728392, LSR, LTF, LYPD3, MAD2L1, MAGEA8, MAL2, MDFI, MEOX1, MFSD2B, MGAM, MKI67, MMP7, MNS1, MTTP, MUC15, MUC19, MUC3A, MUC5AC, MXD3, NCAPG, NCAPG2, NCAPH, NCCRP1, NCF2, NDC80, NDRG2, NEIL3, NEK2, NEURL1B, NHLRC4, NOX1, NR5A2, NUF2, NUSAP1, OLFM3, OR10A6, ORC1, OVOL1, OXTR, PADI2, PCDHAC1, PCDHGB3, PCSK1, PHYHIPL, PKP1, PLA2G4F, PLCH2, PLCXD3, PLIN4, PLK4, PLN, POLE2, POLQ, PPAN-P2RY11, PPP1R1B, PRSS16, PRSS8, PTX3, PYURF, RAB25, RAD51AP1, RAD54L, RAET1L, RFC3, RFC5, RIPK4, RNASE7, RND2, RRAD, RTKN2, S100A14, S100A2, S1PR5, SACK1F, SCN3A, SCNN1G, SEMA3D, SFN, SGO1, SGO2, SHISA2, SKA3, SLC10A6, SLC16A12, SLC22A13, SLC44A4, SLC9A2, SLPI, SOX8, SPAAR, SPAG5, SPATA4, SPC24, SPIN4, SPINK5, SPINT1, SPOCK2, SPRR1B, SPRR2B, SPRR2D, SRL, STC1, STYK1, SULT2B1, SYCP3, SYT3, TACSTD2, TENM2, TGFA, TGFBR3L, TGM1, TGM3, TIE1, TINCR, TMEM40, TMEM74B, TMPRSS11F, TNFAIP2, TNFSF12-TNFSF13, TNNT1, TNNT2, TOP2A, TP63, TPX2, TRIM29, TRIM55, TRIML2, TRPC3, TTC9B, TTK, TYMS, TYRP1, UBE2T, UGT1A6, UGT1A7, UPK3BL2, VPS33B, WDFY4, WDR76, WNT7B, ZGRF1, ZNF367, ZWINT
